Paper: PMC12404484
Source: Rummagene, which extracts columns of genes from supplementary tables. Genes are given as human symbols even where the study used another organism, and not in the table's order.

Column: pone.0330332.s001.csv--Gene_symbol
Genes (182): MAN2A1 GAS6 RBP7 OXSR1 NBDY TOMM40 ATRNL1 C4BPA USP5 SHMT1 HS3ST1 FLII BHLHE40 SAMD9L MGME1 CHI3L1 ATG4B CSTA TIMP1 LSM4 CNTNAP2 ZNF672 BACE2 MKI67 STK35 ZNF3 PML GPR137B HDAC9 CARHSP1 MGAT4B ARF6 VPS35L RNF114 TICRR SURF6 VRK2 MMP7 ZFHX2 PRADC1 LPP C1orf54 PCED1B CADPS C4BPB TACO1 WNK2 SPOPL DNAJC11 MBTPS1 BRI3BP CCAR2 HPSE THOC5 SNRNP70 DOHH CTSK GCNT2 MLXIP IFITM2 SLC40A1 CFAP36 KIAA2013 HMGN3 RRM2 NOL4L NEU4 CTAGE15 ADGRF1 FOXQ1 FCGR2A CARD8 MCAT VIL1 MAN2B1 ADM LRRC47 COX10 IFFO2 DEPP1 DDR1 RPL18A ZNF507 NBEAL1 EDC3 RCOR3 RNPS1 PDZK1IP1 CCL11 GPX8 TMEM132A HCFC1 DLX2 MRAP2 MED22 CYRIA LYST MR1 COQ9 TNRC6B MRPL49 TBC1D2B CD55 ELL DUSP3 BLVRA MLYCD INSR INPP5D S100Z PRAME GRPEL1 ANP32D GNA11 STK11 ZNF134 ADD1 NBPF1 CCNY HLA-G TBL1XR1 TBC1D22B CCNO TOMM40L SAMD1 PRKAR1A ACO2 EFHC1 CLCN3 IRAK3 SINHCAF ACSF3 LASP1 LAMP1 TF PSMD3 AFG3L2 ZNF787 CDK12 KMT2C METTL2B RGCC RAB3IP AMPD3 TBL3 DENND3 DHRS4 GBA2 FAM168B LMAN2L C6orf120 FANCC MAPDA AAMP MEF2A CAMK2D TRIM22 ABCF2 SLC2A8 STK25 ARAF DUOX2 ANKRD36C TMED4 ERCC6L2 WSB1 IGF2R TMEM98 ADGRV1 PATJ PLCB3 METTL13 TMEM158 PGPEP1 TOE1 ALAS2 FDXACB1 CDH24 WDR46 NOC2L PTPN2 HOPX

Column: pone.0330332.s002.csv--Gene_symbol
Genes (181): HCFC1 FOXQ1 IFITM2 S100Z MIEF1 NDUFC2 CCL11 APH1B CTSK IFFO2 SLC6A14 UBQLN4 MADCAM1 DUOX2 ZG16B EPB41L3 STX1A TMEM98 HNF1A SDR16C5 CHI3L1 CLDN12 ACSF3 LRP12 USP5 CHRD HLA-G C4BPA IL3RA STRBP TMEM38B NCKAP5 PIK3R3 LPCAT1 PLA2G2A SLC16A3 BHLHE40 PKDCC DDC SLPI SYTL1 MKI67 PKM SUCLG1 GATD3 S100A11 PML PRSS22 HMGN3 CCNO ZC3H12A CCDC88B AK2 PLPBP NCOA4 ANKRD36C KYNU VMP1 SMOX KAT14 AFG3L2 ME2 CXCL2 EPHX2 FIP1L1 FKBP4 DUOXA2 KCNK6 GCNT2 DNAJC11 UNC13D DAPP1 SLC39A5 PLCB3 TF UQCRQ ANKH MYEOV AGPAT4 BACE2 RTEL1 FCGR3A ACOX2 FKBP10 VIL1 HADHA NOS2 ZNF124 IRAK3 OGDHL PCDH17 COX10 TBC1D2B AFAP1L2 CXCL8 PSKH1 GNAT1 LYPD5 CARHSP1 ADCY4 GPR4 NUP58 ACO2 HS3ST1 MMP7 FASTKD1 CD55 PRP4K IL1B ANXA5 DLX3 TMEM132A SAA4 SRD5A3 COL1A1 DENND3 FAM174C RAMP3 PDZK1IP1 PPP1R13L MUC5AC ZNG1E GRIN2A TXNL4B ETFDH PCNX2 SPMAP2 KMT5B CHERP TNNC2 SERF1A THOC5 BCL2L11 CCL20 AGMAT RNF145 HSDL2 LCN2 TMED6 TMEM158 RNF114 SAMD9L DRD4 CXCL3 CNTNAP2 TIMP1 ADGRG6 ASRGL1 C4BPB OSBPL3 KIAA2013 LZIC TOMM22 SFXN1 PMEPA1 GOT1 TRIM22 VSIG10 FAP ADGRF1 PXMP2 PRDX2 UGT2A3 STING1 BRI3BP STK35 PPP2R5D VWA1 PI3 OTUD7A CDC25A ANP32D CXCL1 CHCHD4 ADM AQP9 ANO5 SLC5A6 TFF1 HBG1 TTC19
